Paper: PMC11674723
Source: Rummagene, which extracts columns of genes from supplementary tables. Genes are given as human symbols even where the study used another organism, and not in the table's order.

Column: cancers-16-04222.nxml-Table_3-Unnamed_0
Genes (17): SMAD3 ARID1A EEF2 MSH6 SYK LCK GYS1 PEA15 FOXO3 BAX PARK7 CHEK2 MAPK1 PKM AKT1 RAF1 CHEK1
